Paper: PMC3630158
Source: Rummagene, which extracts columns of genes from supplementary tables. Genes are given as human symbols even where the study used another organism, and not in the table's order.

Column: pone.0061172.pdf-3-Unnamed_0
Genes (5): FABP7, GJA1, ASF1A, NCOA7, TPD52L1

Column: pone.0061172.pdf-7-Unnamed_4
Genes (9): LCORL, DACH1, LAP3, UCHL1, DYNC1I2, ARHGAP15, FBXW5, LDB2, TAPT1

Column: pone.0061172.pdf-10-Nearest
Genes (8): MYCN, PTPRG, FOXN4, TRIM39, ASB6, NUTF2, PUM1, SNRNP40

Column: pone.0061172.pdf-11-Nearest
Genes (10): CMPK1, GALNT1, TOLLIP, PCDH19, ANGPT1, FTSJ3, DIAPH1, CCK, SPP2, SOCS6
